Paper: PMC9738416
Gene lists read by software from the paper's tables and supplementary files (Rummagene). Names were converted to human gene symbols, whatever the organism studied; row order is not kept.

Column: molecules-27-08531.pdf-0-Unnamed_0; molecules-27-08531.pdf-0-Unnamed_3
Genes (11): SLCO3A1 SLCO2B1 SLCO1A2 SLCO1B1 SLCO4A1 SLCO1C1 SLCO6A1 SLCO2A1 SLCO4C1 SLCO1B3 SLCO5A1
